Paper: PMC3821627
Gene lists read by software from the paper's tables and supplementary files (Rummagene). Names were converted to human gene symbols, whatever the organism studied; row order is not kept.

Column: ijms-14-20492.nxml--Gene
Caption: carcinogenesis and prognosis. The oligonucleotide sequences of 31 target genes have been listed in **Table 1**  Oligonucleotide sequences of 31 target genesPSG2TMPOCD55DVL1ELAVL4PDX1CTHRC1CA9TK1UBE2CFOXM1PDE6DPSAT1CHRNB1CEABMI1CAP2MMP13OLFM4PTTG1MYCMETENO2MUC1KRT19BIRC5HMGB1KRT20hTERTGCNT1NPM1Oryza sativaβ-actin
Genes (29): BIRC5, BMI1, CA9, CAP2, CD55, CHRNB1, CTHRC1, DVL1, ELAVL4, ENO2, FOXM1, GCNT1, HMGB1, KRT19, KRT20, MET, MMP13, MUC1, MYC, NPM1, OLFM4, PDE6D, PDX1, PSAT1, PSG2, PTTG1, TK1, TMPO, UBE2C
